Gene lists read by software from the paper's tables and supplementary files (Rummagene). Names were converted to human gene symbols, whatever the organism studied; row order is not kept.

Genes (5): NR3C2 PPP1CB MTR THPO MGAM
Column: srep31078.nxml--First_2_aa
Caption: (Table S2). Those proteins with a predicted function or suspected misannotation are listed in **Table 1**  Selected proteins enriched in at least 2 experiments with predicted function or suspected misannotationMGMPKGMLMSMRMMMY

Paper: PMC4974623
